Source: Rummagene, which extracts columns of genes from supplementary tables. Genes are given as human symbols even where the study used another organism, and not in the table's order.

Genes (232): FANCA, EIF4G2, CD36, DLX4, STON2, AKAP12, SCUBE2, KIF21B, SYT14, DTNA, PDZD2, BRINP2, PPP1R3B, BCL11B, IGSF11, PDGFD, TMEM178A, ZBTB10, GFAP, KCND2, PKIA, TMEM183A, CLDN9, SYT3, CDK14, FBN2, PLCXD3, YPEL4, AFF2, RASSF8, IL1RAP, PTTG1IP, RPS6KA4, E2F2, NTF3, EHMT1, E2F8, PDK4, CALCR, DOK6, GPC3, PARVA, TCEAL7, MAGEL2, FAAH2, SH3BGRL, KLHL4, TMEM50B, CDC25A, GNAS, SPRY4, TUSC2, ACBD5, CLDND1, MDGA2, TGFB2, MYLIP, SLC17A7, MNX1, OLFML2A, OSBPL10, ZNF365, PCDHA12, IQSEC3, KCNT2, MASTL, CNTN1, GLIS3, RCCD1, EPDR1, KBTBD2, TGFBR1, SPRED1, SEC23A, ERRFI1, ARL8B, PTPRD, WDFY3, OLFML3, DET1, MORC3, VASH2, GUCY1A2, HAS2, SEMA5B, RAI14, ZDHHC15, GLP2R, KLF5, ZC2HC1A, SENP7, ZNF823, RITA1, SPC25, PCDHA11, EPB41L4B, CAPN15, ARHGAP29, CAV1, SHISA2, BSDC1, CSRNP1, ANO4, AP1S1, CLIP4, KCNE4, ABCA2, SGPP2, MAP2, FGF7, DYNC1I1, PCDHAC1, DCLK1, ADAMTS6, MKNK2, CUL4A, CALML4, CHAF1A, MELK, ZFPM2, ZBTB7A, OSBPL1A, ARMCX2, ANGPT2, DOCK3, CC2D1A, COL4A5, GJA1, WASF1, HECW1, TUSC3, EFNA5, NAP1L3, NFYB, CEP55, LRP12, NRP1, DZIP1, RMI1, CREBZF, ILDR2, BOC, LOX, SLITRK3, PGF, POLQ, MID2, GHR, RARB, SLC45A4, FAM111A, FGF14, GPR173, OSBPL6, LEPROT, DHX15, ZFR, WWC1, CHRFAM7A, TRPC1, MFAP3L, FRMD6, PJA2, CHN1, BCHE, SPIN2A, NTNG1, ASTN1, GPR85, MAPK14, MAP3K9, PNMA2, MICU3, GLE1, HECTD2, QKI, MGAT5, NTRK3, SNCA, XKR6, USF1, VHL, SOX5, FZD2, GRIN2A, PACRGL, NSMF, BTBD3, ID1, AK4, ZNF354C, MAB21L2, CLDN11, RBM47, SERPINE1, ACKR3, MYB, VCAN, DDIAS, CALU, TRIL, PLA2R1, CYB561D1, RPUSD1, PCDHB4, MASP1, SSBP2, MMD, DCBLD2, ECM2, RNF217, ZC3H12C, F5, LRAT, RECK, ERBB4, LRP8, ZNF562, HOXA10, ITGA6, IL1R1, SUSD5, PTGER3, TAOK1, NPAS3, CCND1, L3MBTL3, TBX18, SLC39A1, ALG6, PPP3R1, GRB10
Column: Table1.xlsx-FAM87A_subnetwork_genelist-Table_S1_Genes_of_FAM87A_subnetwork_for_funcitonal_enrichment

Paper: PMC11461168
